Paper: PMC12402792
Gene lists read by software from the paper's tables and supplementary files (Rummagene). Names were converted to human gene symbols, whatever the organism studied; row order is not kept.

Column: epi-25-0165.nxml-Table_1-Protein
Genes (8): TSSC4 DTYMK IFI16 ABO SKAP1 LCN2 SCT GSTO1

Column: epi-25-0165_supplementary_table_12_suppst12.xlsx-Sheet1-Unnamed_8
Genes (12): APOD APOA2 MMP10 PDGFRB MUC16 OPLAH LCN2 LGMN TREM1 LRIG1 FARSA TF

Column: epi-25-0165_supplementary_table_14_suppst14.xlsx-Sheet1-Unnamed_5
Genes (7): IGF2R GSTO1 MAPK9 DNAJB14 ABO TSSC4 IFI16
